Paper: PMC2268957
Source: Rummagene, which extracts columns of genes from supplementary tables. Genes are given as human symbols even where the study used another organism, and not in the table's order.

Column: dme0025-0157.nxml--Unnamed_0
Caption: expected, LPS stimulation of blood leucocytes of all subjects at T = 0 h (**Table 2**)  LPS-induced inflammatory gene expression in blood leucocytesmRNANFKB1NFKBIAIL1AIL1BTNFIL6IL8CCL3
Genes (8): IL1B TNF IL6 NFKB1 NFKBIA IL1A CCL3 CXCL8
